Gene lists read by software from the paper's tables and supplementary files (Rummagene). Names were converted to human gene symbols, whatever the organism studied; row order is not kept.

Genes (41): ABO, ADAM17, AGT, AGTR1, CCHCR1, CCR9, CTSB, CTSL, CXCR6, DPP4, DPP9, ERG, ETV1, ETV4, FAM3B, FKBP5, FURIN, FYCO1, HLA-G, HMGB1, IFNAR2, LZTFL1, MEP1A, MEP1B, MME, NKX3-1, NOTCH4, NRP1, NRP2, OAS1, OAS2, OAS3, PRCP, PTEN, REN, SLC45A3, SLC6A20, TMPRSS2, TMPRSS4, TYK2, XCR1
Column: pone.0269105.s003.xlsx-Gene_information-Gene_identifier; pone.0269105.s003.xlsx-Regression_results_sex_autosome-Associated_gene; pone.0269105.s003.xlsx-Regression_results_age_autosome-Associated_gene
Caption: 2 panels C and D. All estimations and regression results can be found in **S1 Appendix**  An Excel file containing all results from the regression analyses together with information regarding all genes included in the study from the STRINGDB web site [26].(XLSX)  Click here for additional data file

Paper: PMC9182232
